Paper: PMC13748658
Source: Rummagene, which extracts columns of genes from supplementary tables. Genes are given as human symbols even where the study used another organism, and not in the table's order.

Column: 44321_2026_535_MOESM7_ESM.xlsx-Dataset_EV2-Unnamed_1
Genes (469): AARS2 AASS ABAT ABCB7 ABCB8 ABHD10 ABHD11 ACAA2 ACAD9 ACADM ACADS ACADSB ACADVL ACAT1 ACO2 ACSS3 AFG3L2 AGK AGPAT5 AK3 AK4 AKAP1 ALAS1 ALDH18A1 ALDH1B1 ALDH5A1 ALDH6A1 ALDH7A1 ALKBH7 APOO APOOL ARMC10 ATAD3A ATAD3B ATP5F1A ATP5F1B ATP5IF1 ATP5ME ATP5MG ATP5MJ ATP5MK ATP5PB ATP5PD ATP5PF ATP5PO ATPAF1 AURKAIP1 BAD BCAT2 BCKDHB BCKDK BCL2L1 BCL2L13 BDH1 BOLA3 BPHL CARS2 CASP3 CASP9 CCDC51 CCDC90B CHCHD1 CHCHD2 CHCHD3 CHCHD4 CHCHD5 CHCHD6 CISD1 CLPP CLPX CMC2 CMC4 CMPK2 COA1 COA3 COA5 COA6 COA7 COQ3 COQ4 COQ8A COQ8B COX14 COX15 COX17 COX20 COX4I1 COX5B COX6A1 COX6B1 COX6C COX7A2L COXFA4 CPOX CPT1A CPT2 CS CYC1 CYCS D2HGDH DAP3 DARS2 DBT DDX28 DECR1 DHODH DHRS2 DHTKD1 DHX30 DIABLO DLAT DLD DMAC2 DMAC2L DNA2 DNAJA3 DNLZ DTYMK EARS2 ECH1 ECHS1 ECI1 ECI2 ERAL1 ETFA ETFB ETHE1 EXD2 EXOG FAHD1 FAM162A FASTKD2 FASTKD3 FASTKD4 FDX1 FDXR FH FIS1 FKBP8 FOXRED1 FXN GADD45GIP1 GATB GATM GCDH GDAP1 GFER GFM1 GFM2 GHITM GLDC GLRX5 GLS GLUD1 GPAM GPT2 GPX4 GRPEL1 GRPEL2 GRSF1 GTPBP3 GTPBP6 GUF1 HADH HADHA HADHB HCCS HDHD5 HIBCH HINT2 HINT3 HPDL HSCB HSDL1 HSDL2 HSPA9 HSPD1 HTRA2 IARS2 IBA57 IDH2 IDH3A IDH3B IDH3G IMMT ISOC2 IVD KGD4 L2HGDH LACTB LARS2 LETM1 LETMD1 LRPPRC MAIP1 MALSU1 MAOA MARCHF5 MAVS MCAT MCCC1 MCCC2 MCL1 MCU MCUB MDH2 ME2 MECR MFF MFN1 MGME1 MICOS10 MICOS13 MICU1 MIEF1 MIMS1 MIPEP MIX23 MMAB MPST MRM1 MRM3 MRPL1 MRPL10 MRPL11 MRPL12 MRPL14 MRPL19 MRPL2 MRPL20 MRPL21 MRPL22 MRPL23 MRPL28 MRPL36 MRPL37 MRPL38 MRPL40 MRPL41 MRPL42 MRPL43 MRPL44 MRPL46 MRPL47 MRPL51 MRPL52 MRPL53 MRPL54 MRPL57 MRPL58 MRPL9 MRPS10 MRPS11 MRPS14 MRPS15 MRPS16 MRPS18B MRPS2 MRPS21 MRPS22 MRPS23 MRPS25 MRPS26 MRPS27 MRPS28 MRPS31 MRPS34 MRPS35 MRPS5 MRPS6 MRPS7 MRPS9 MTCH2 MTERF1 MTERF3 MTERF4 MTFP1 MTFR1 MTFR1L MTHFD1L MTIF2 MTIF3 MTPAP MTX1 MTX2 MUL1 MYO19 NARS2 NDUFA10 NDUFA11 NDUFA12 NDUFA13 NDUFA7 NDUFA8 NDUFA9 NDUFAB1 NDUFAF2 NDUFAF4 NDUFAF8 NDUFB11 NDUFB4 NDUFB5 NDUFB6 NDUFB8 NDUFB9 NDUFC1 NDUFC2 NDUFS1 NDUFS2 NDUFS3 NDUFS4 NDUFS8 NDUFV1 NDUFV2 NDUFV3 NGRN NIPSNAP2 NLN NLRX1 NME4 NNT NOA1 NT5DC3 NUBPL NUDT9 OAT OCIAD1 OCIAD2 OGDH OMA1 OPA1 OSGEPL1 OXCT1 OXSM PARL PARS2 PC PCCA PCK2 PDF PDHA1 PDHB PDK1 PDK2 PDK3 PDP2 PDPR PET100 PGAM5 PHB1 PHB2 PITRM1 PLGRKT PLSCR3 PMPCA PMPCB PNKD PNPT1 POLDIP2 POLG POLRMT PPA2 PPIF PPM1K PRDX5 PRELID1 PRORP PTCD3 PTGES2 PTPMT1 PTRH2 PUS1 PYCR2 QDPR QTRT1 RBFA RDH13 REXO2 RHOT2 RMDN3 RMND1 SAMM50 SARDH SARS2 SCO2 SDHA SDHAF1 SDHAF3 SDHAF4 SDHB SFXN1 SFXN2 SFXN3 SFXN5 SHMT2 SIRT5 SLC25A10 SLC25A13 SLC25A20 SLC25A22 SLC25A24 SLC25A26 SLC25A3 SLC25A32 SLC25A36 SLC25A4 SLC25A42 SLC25A46 SLC25A5 SLC25A6 SLIRP SOD2 SPTLC2 SQOR SSBP1 STARD7 SUCLA2 SUCLG1 SUCLG2 SUPV3L1 TACO1 TEFM TFAM TFB2M TIMCC TIMM10 TIMM13 TIMM17A TIMM23 TIMM29 TIMM44 TIMM50 TIMM8A TIMM9 TIMMDC1 TMEM11 TMEM126B TMEM70 TMLHE TOMM20 TOMM22 TOMM40 TOMM5 TOMM6 TOMM70 TRAP1 TRIAP1 TRMT10C TRMU TRNT1 TSFM TSPO TST TTC19 TUFM TXN2 TXNRD2 UQCC2 UQCRC1 UQCRC2 UQCRFS1 UQCRQ VARS2 VDAC2 VDAC3 WARS2 YARS2 YME1L1 YRDC
